Paper: PMC11143341
Source: Rummagene, which extracts columns of genes from supplementary tables. Genes are given as human symbols even where the study used another organism, and not in the table's order.

Column: 41598_2024_Article_62779.nxml-Table_2-Genes_group
Genes (7): CYP24A1, ATP2B1, CALB1, VDR, ACTB, SLC34A2, SPP1
